Paper: PMC4466531
Source: Rummagene, which extracts columns of genes from supplementary tables. Genes are given as human symbols even where the study used another organism, and not in the table's order.

Column: ppat.1004869.s013.xlsx-DEGs_on_Day0-Unnamed_1
Caption: Differentially expressed genes on day 0 – day 6 of influenza virus infection.(XLSX)  Click here for additional data file
Genes (1374): CMTM2, CSTF3, MPPE1, IWS1, SP110, TRMT1L, MIER1, RPL18A, DOCK8, PARP3, AGPAT3, PYGL, SMCO4, ITPRIP, UBIAD1, MTF1, RPL13A, EIF3F, TMEM91, ERP27, EDF1, HSPA6, IGF2BP3, LILRB1, GCH1, GPR183, NDN, ULK1, KIAA0319L, ICAM2, STAT2, GRN, ZFAND2B, NLRC4, P2RX4, OXA1L, MPC2, FGR, ST3GAL5, AP5M1, LYPLAL1, ERGIC1, IRS2, IFITM1, ARF5, C12orf76, RNF213, XPO1, DAPK2, AKT1, TNFSF13B, RCBTB2, TBK1, MR1, RTCB, TMEM123, CAPN2, TCN2, MT1E, RNF31, GABARAPL1, MEFV, MRPL17, DHRS9, MS4A14, NDUFA2, TRIM25, ASPHD2, NARF, CMAS, C4orf33, COQ8A, OSCAR, EXOC1, HACD4, MT1F, SLC30A1, RPL17, PIK3IP1, MSL3, TRIM66, ATP1B3, PABPC4, RTN3, CDK2, GID8, TAF5, SCO2, TATDN3, CD36, BCAS2, PRDX5, CNDP2, FAM53C, UNC93B1, NDE1, RALB, ADA2, SLC25A24, PNPT1, PSMC2, MIA3, WDR74, NAIP, ZNF746, EIF3K, TUBA1B, IDS, ARHGEF11, TRAPPC6A, POTEF, SMCHD1, TNK2, TDRD7, CD38, MX1, JMJD7-PLA2G4B, CAMLG, NOP53, ETV6, RAB31, MRPS6, ATXN1, PLEKHO1, AAMDC, MAPK1, ANPEP, APOBEC3G, JADE1, RRAS, CEACAM1, PEBP1, SNX19, TMEM140, EMP3, IFITM2, HEATR5B, SLC20A1, IFIH1, CSF1R, CMC2, CASP1, NABP1, MASTL, DIAPH2, EIF4E3, ELF1, NUP98, CD68, TP53INP2, GLIPR2, NSUN3, PLEK, RNF135, NOAZFP, TRAF5, KLF4, CERK, PEPD, ABTB1, TIMM17B, CBR1, USP25, GNG7, ATOX1, SUSD1, PRKCZ, TMX1, FANCL, FCAR, PARP11, PLXDC2, ZNF684, TSTD1, PPP1R11, SP100, PPM1F, MOB1A, MARCKSL1, EVI5, PCDHB9, TMEM167A, SIGLEC16, NDC80, DNAJA1, RGS12, ICA1L, PPP2R2B, ITFG1, ARAP3, TFG, SERTAD1, RPL27A, RIPK3, CNOT4, DEF8, MCTP1, GBP5, SLC27A3, NUDT5, ABI3, RP2, OAS2, BTN3A3, SELL, SAMD4A, NUB1, BBS7, TNFAIP6, RPS28, TSPAN18, MAP7, MOB3C, MS4A6A, AGPS, DCLRE1C, GLE1, XRN1, CD274, RUFY3, SNX2, FCHO1, C1orf162, WAS, RPL5, NOD1, SFT2D1, MFGE8, EPS15, FZD2, KIAA1958, IMPA2, NRIP1, YIPF1, INTS15, MGAT1, ZPR1, SIL1, RPL35A, FRMD8, RIGI, CAPS2, SFT2D2, STMN3, KIF5B, M6PR, RAB29, VRK2, CST3, IL1R2, SP140L, LRRC37B, PABPC1, IRF2, SGK1, SERPINA1, H4C14, CWF19L2, CABIN1, TLE4, RBCK1, SPATS2L, FGL2, LILRB4, RPS9, SIVA1, NAPA, SCAP, ZFAND5, TICAM2, CERS2, RAD51, PSME2, PACC1, PLEKHG3, C1GALT1C1, STX3, CD74, TMEM255A, ZNF564, CAMK2G, RPS19, LGALS9, MDK, SLC25A25, GSTO1, BTN3A1, SIPA1L2, STRIP2, CTSL, SBF2, PSTPIP2, C3orf38, DDX52, TARS1, CLIC1, YWHAE, TMEM156, TMEM60, C1QB, LILRA6, GMNN, ARIH2, NSMCE1, BRD7, IL10RB, JOSD2, ZNF91, TNFSF13, LMAN2, C9orf72, H1-10, UBE2D3, RNH1, APRT, NUBPL, SLA, RHEB, RPS6KC1, SP140, RABGAP1L, IFI35, PPOX, GLRX, TJP2, TCERG1, RAB8A, IFI30, FXYD6, MXD4, MKNK2, FFAR2, NAA10, ASGR2, CARHSP1, SENP2, RAB40C, SLC35E1, H3-5, TPMT, CD40, NLRX1, H2AC20, RPS14, HLA-B, HAVCR2, POMP, SRPK2, ZFYVE26, CD14, HIF1A, TRIM68, IFNGR2, RFX5, RASGRP3, TRIP4, RPL22, P4HTM, NUCB1, PTTG1IP, ARL5B, SLC38A1, SPI1, ZBTB33, CCDC97, GBP2, PSMB10, EPB41L3, FCGR1A, RAF1, GGPS1, C3AR1, SLC9D1, UBFD1, SPOCK2, ADGRE3, PARP10, HSP90AA1, CRIP2, TRIM6, RPS23, KPNB1, OTOF, MAPK8IP3, RPL18, EIF2AK1, FSCN1, MAGED2, EFR3A, ANKMY2, MYLIP, ZNF385A, MCM4, ESYT2, RTP4, GPR84, FCN1, FYB1, MICOS13, IKBIP, ITM2A, CGAS, MFAP1, FHIP2A, MAD2L1BP, SPSB3, INTS12, PRKCD, HSPBAP1, C1GALT1, BARD1, TRAPPC1, POLR1E, NDRG3, CDK19, UPRT, RHOT1, RPL4, MAPK14, KRT10, DRG1, UGP2, CD83, RPLP0, LCP1, SHISA5, ATL3, OXLD1, MOV10, N4BP2L1, SZRD1, APOBEC3F, DBR1, PSMB9, FCER1G, SPPL2A, PMAIP1, TMED3, MTSS1, PSMA4, PTP4A3, CSRNP1, RNF103, TXNDC12, GLIPR1, TRABD2A, LIMK2, PHF3, CD300C, VMA12, TMPO, NLRC5, PPP1R3D, GOSR2, SESTD1, TIMELESS, FBL, LY6E, FAM111A, SAT2, CEPT1, ELMO2, GPBAR1, RNFT1, MME, CREG1, EIF3L, AVL9, EVI2A, DIPK2A, APEX1, ETV7, TOR1AIP1, EDEM2, EEF1G, QKI, CYREN, VPS37C, RHBDF2, DGAT2, LLPH, SLFN11, CASZ1, NRROS, TRIM69, P2RY2, AGAP6, TNFRSF1B, FBXL5, SCARB2, GART, GTF2E1, LY9, CA4, TNS3, EPSTI1, GADD45B, TENT5A, CAMK1D, JADE2, PROSER1, NLRP12, DDIAS, CYSLTR1, LHFPL2, SCAF11, USPL1, KBTBD7, B4GALT1, SRF, H2AJ, ZFP36, ZNF200, ZNF398, IL25, ZNF358, SAT1, PIK3R1, PARP9, MAFB, BANP, TRIM56, BRI3, SUMO3, ANKFY1, FUCA1, CHMP5, LMO2, RNASE2, RFLNB, KLRB1, NPEPPS, RPL13, CLDN23, IL18RAP, NFIL3, PRDX1, HK1, TAP1, ATP8B2, BHLHE40, GSDMB, NSUN7, PATL1, RNF216, C19orf53, MATK, SIAH1, CDS2, RDH14, UXT, GPX4, CYB5R1, TNFAIP3, EFHC2, SLC35B3, METTL4, FUZ, RAPGEF2, MYL12A, SLC31A2, KDM4B, NFKBIE, LMNB1, SASH3, SRBD1, OGFR, CYP27A1, TANK, MERTK, CYBRD1, SERTAD2, DPEP3, DYRK2, MOAP1, IFIT1, TMEM216, CYBB, TMUB2, SNRPB2, DEXI, ERP29, HESX1, EXOC2, NME3, GALK2, PI3, MLKL, PLSCR1, GTF2IRD2B, MED28, RB1, DDX60L, ZNG1E, RUBCNL, APOL2, PLXNB2, SLC22A4, PDLIM5, RALBP1, NCOA7, NECAB2, CETN2, CBX7, LILRA5, PAM16, PTPRO, IFI6, MYO18A, TNFSF10, RSPH9, IRF7, PHF11, CPPED1, WLS, NPC2, DCTN6, P2RY6, SHFL, PHOSPHO1, ZNF350, KIF22, ZBTB34, DTX3L, SLC16A3, CMTR1, DUSP3, MED25, RPS13, SLC9A9, KCTD14, CASP4, STAP1, HMGCS1, SDSL, MRPS34, CNIH4, ARHGEF3, CLDN14, MID1IP1, IL1RN, RAPGEF6, TRIM5, DCAF10, GPR141, EEF1D, DDAH2, PITPNC1, BTN2A1, DHX36, LAP3, SH3GLB1, DBP, GIMAP4, PLAC8, ANKRD22, DPEP2, UBQLNL, MEF2D, FRMD3, SCPEP1, UBE2G1, GYG1, TRANK1, FOXO3, CD1D, CLEC1B, MTMR4, TAF1B, CPT1B, C6orf89, ACSL3, ADCY7, SERPINB1, TAP2, GBA1, RPA1, MED24, MCL1, CNTRL, GORASP1, KIAA0040, PPIA, PPM1K, CD27, FAM107B, RFX2, TAGLN, ATF3, RPS16, TRPT1, TMEM51, KLHL24, ASH2L, WARS1, PSMB2, TTC21A, APMAP, SORT1, LARP7, SPG21, FTL, TRO, RAB5B, RPL7A, H4C8, EIF2AK2, EFCAB11, STOM, RPLP1, COX19, DPM3, NTNG2, TYMP, ARHGAP25, TNFSF14, CCNJL, TPP1, RPL24, ENKD1, PRR13, CNNM3, TIPRL, AKR1B1, TCN1, CPEB3, HK3, CCNY, MTHFD2, USP42, TIMM10, ETNK1, PSMA5, PLAAT4, REPS2, RABGGTA, SAMD9L, ARHGAP17, CD2AP, ATG3, TSPO, RPS6, HLA-E, ADAR, CARD16, NFYA, HNRNPA2B1, MAP1LC3A, ERF, B2M, TMEM268, CHRNB1, EEIG1, RPS27A, TOR1A, GSDMD, BICD2, AKAP7, UBE2E1, FGD2, CD96, SLC26A8, ANAPC16, BATF2, PIGX, RPL23, RAC2, ACOT9, ISCU, ADCY4, ITGA5, SLC22A15, TLR7, HERC6, LTB, SULF2, SNRPN, TVP23B, RCN1, TRAFD1, NPL, HAUS2, ZBTB21, GNS, ANXA5, RPS8, TOR1B, TOMM40L, RPL32, CASP5, ORM1, NBN, VHL, P2RX7, H2AC19, H1-0, SPAG9, RIPK2, ZNF438, TP53INP1, ASCL2, PIK3AP1, PANK2, AIM2, CD302, VAMP5, TMEM71, ERGIC3, ALKBH7, PHF21A, DOP1B, TBL1X, PML, MEF2A, ZBP1, ZUP1, RPS20, LRRC14, CD7, TMSB10, CIRSR, GAS6, ST6GALNAC2, KLHDC8B, PTP4A1, ATP6V0B, NQO2, TAPBP, ASF1B, RIN2, STAT1, SNRPD3, SMS, CCL2, PINK1, BIRC2, IMPDH2, RAB3GAP1, SLC37A1, CLMB, RPS27, IFIT5, TMEM134, HPS5, APPL2, RAB2A, GSTK1, WDR83OS, FOXO1, RPS5, LILRB2, TIFA, VCPIP1, CPD, MT1G, SLC6A12, GCNT1, OSBPL5, USP3, BIN1, CASP7, GNG5, LPAR6, TXNIP, ZNF189, HTATIP2, LILRA1, DIP2B, KAT8, OCIAD2, RPL23A, RPS6KA5, SPG11, AGAP4, CEP15, PHTF1, ATF5, SIGLEC1, ACP2, DGKA, KLHDC2, UBP1, RNASEL, CDKN1C, ABCA1, RPS29, EMC7, GNA15, PRKAG2, PFKFB3, TIMM23, MAP2K4, ICAM3, TOR3A, ARHGAP19, MYG1, APEX2, SAMD9, PHACTR2, CX3CR1, C12orf57, LAMP2, ZNF223, FCMR, TLR4, NAGA, TYROBP, AQP9, DDB2, IFITM3, RPL38, CD2BP2, APOL6, BST2, LGALS8, RAB20, FOXC1, ANXA2, RSAD2, ARSD, LACTB, HEXB, EGLN2, RPL3, HSCB, SAMHD1, ZNFX1, P2RY12, ADPRS, SRC, CXCL10, RPF1, TRIM22, KPNA4, TFIP11, SLC39A11, MVB12B, PCMT1, SHTN1, SHMT2, IMPDH1, KPNA1, MAST3, SNTB1, LYRM1, CLEC1A, RAB24, MILR1, TMX4, PLAGL2, LYRM7, PTOV1, FCGR2B, RMDN3, UBE2K, SSBP2, SLC43A3, ADAM19, SLC7A7, ATP6V1H, HAL, RPS4X, MARCKS, DYNLT1, TTYH3, PTPN2, FUT4, HELZ2, RBPJ, RPSA, WDFY1, EIF2D, NACA, TM6SF1, COPZ1, DDX60, SNURF, PSAP, DRAP1, RBM45, PABPC3, EVI2B, IL18R1, ITM2B, ALPK1, GALM, FEZ2, SSR2, B4GALT5, LGALS3BP, OAZ2, ABHD5, GIMAP8, RELL1, TUFT1, NKIRAS2, UBA52, GRIPAP1, IL15, RBBP8, ZNF395, AXL, CALML4, LNPEP, MTURN, RPL6, IFIT2, PLPBP, NOD2, SURF4, SKAP1, HLA-DPA1, RPL27, TACC3, ACOX1, ARAP2, EEF1A1, PIP4K2C, SLC2A6, ACTA2, IFI27, CYFIP2, IFI44L, PLPPR2, CD300A, OASL, TTYH2, DGCR6, RNF149, BLVRA, MS4A7, AKIRIN2, RPL15, YWHAZ, TRIP6, NUDT16L1, HES4, RPS3, NR1H3, FNDC3B, OSBPL9, HLA-F, LYSMD2, PSMA3, USP49, MRPL44, PLEKHO2, LDLR, DHRS7, SSB, DPYSL2, NEXN, DENND1A, PPP3CA, HMOX1, FAM3A, RPS11, MS4A4A, HLA-DOA, FBXO6, PHB2, EXOSC3, DRAM2, SEC62, PANX2, MARCO, GBP4, GBP1, REC8, PTAFR, WIPI2, SIRT5, CBX1, LGALS9B, ALPP, KCNMB1, C6orf47, OAS3, CDKN1A, EIF3H, RPL36, JAK2, PCGF5, CALM2, PLA2G2D, LDHB, CXCR3, MTMR11, ALPL, PKM, SLC35E2B, ARRB1, NSG1, SRSF8, MFNG, SMIM14, HEG1, RHBDD1, STAT5B, RNF20, CSK, IFI44, NSF, STYXL1, C2, ELF4, NELL2, AZI2, NR4A2, MAL, TM9SF4, KLHL22, H4C15, POLB, RPS25, UBA7, SLC25A6, KMO, LYN, COQ10A, TOP1, UBE2L6, COPS3, APOL3, RPL14, MYOF, ESYT1, TRIM38, CD86, ARK2N, LAMP3, CREB3L2, NAGK, CUL1, LRRCC1, DUSP5, PSME1, PFKP, LAMTOR4, SLITRK4, TRIM26, H2BC21, SIGLEC14, HLA-A, RAB10, ACSL5, CDK13, SORL1, UBE4B, PARP14, TIGAR, REX1BD, DERA, ABLIM1, RPS2, BTK, ZNF281, BAK1, RPE, CD53, DUSP6, MRPS30, BRICD5, CHD2, MX2, IFI16, LIME1, DENR, FAM8A1, ISG20, IL4I1, FIBP, PSEN2, RGL1, RAB8B, SLFN12, N4BP2L2, EHD4, TGM3, NFU1, SCAND1, ID3, ACTB, CTNNA1, MXD1, SERPING1, GLS, DHX58, STX11, PUS1, LAG3, NT5C3A, UPF3B, PARP12, MICB, FNIP1, MAP4K1, GMCL1, MLF2, HERC5, FAM174A, B4GALT4, ADAP2, TSSC4, RPS18, MNDA, SEC14L1, NUP205, B9D2, NLRP3, SCIMP, EIF4B, MAEA, ITGAE, TCF7L2, FBXO28, MORC3, HOPX, RTCA, CACNA1E, IL1B, COX4I1, SNX20, OAS1, THOC7, H2AC21, CDC123, IDH1, SLC24A4, RPA2, ALDOC, SLC3A2, KLHL6, IFIT3, MMADHC, BAZ1A, UBA3, FKBP15, SQOR, IRF9, CCND3, HFE, ATP8B4, KARS1, PSMA6, STK3, TMEM62, NRAS, CYB561D1, APOBR, FAM216A, ZNF207, JUP, RBM43, MAPRE1, S1PR4, SH2B3, PCBP2, PLIN2, ADM, FAM241A, TRIM21, PCK2, SNAPC1, WDR54, UTRN, EEF1B2, NFE2L1, ABCD1, TARDBP, IRAG1, IER5, RPL12, SLC25A28, MYD88, ARAP1, RNF44, GRAP, NCF1, UBE2A, NADK, TMCO1, RPS10, AHCTF1, ACLY, TBC1D14, PAG1, CTSC, ISG15, HPSE, WDR13, PASK, CMPK2, TNPO2, PBX2, RETREG2, CCNB1IP1, IER2, HIBCH, RNF114, ATP6V1A, PHF13, DYNC1I2, NCKAP1L, NDUFA9, ASPRV1, TMX2, CIMAP1B, SCAPER, TICAM1, GGCT, SIGLEC5, ADPRH, H2AC18, IRF1, AFF1, PSMB8, GPBP1, DRAM1, BMPR2, SPTLC2, PGLYRP1, CCRL2, DEGS1, HINT3, GNGT2, ATP6V0E2, KLF6, WSB1, AKR1A1, PBX4, GPD2, BCL11B, C21orf58, UTP14C, ARL8B, HPS3, ZNF410, TST, UCHL3, ARMCX3, RPL10A, SMARCAL1, DTNBP1, USP18, HSH2D, CLEC7A, NHLRC3, TUBA4A, PTPRE, ABCC5, ZC3HAV1, EEF2, TPRG1L, MT1A, BRSK1, KYNU, ATP6V0E1, FUCA2, SQLE, XAF1, MAPK3, CLEC2B, DECR1, RPL35, CES1, RUBCN, EXO5, PI4K2B, ZYG11B, FPR2, ANKRD36B, RPL19, UVRAG

Column: ppat.1004869.s013.xlsx-DEGs_on_Day6-Unnamed_1
Caption: Differentially expressed genes on day 0 – day 6 of influenza virus infection.(XLSX)  Click here for additional data file
Genes (1318): UBR4, DMTF1, ARHGAP11A, TMEM123, ORC3, CWF19L2, CYSLTR1, CYB561A3, BRD4, MED20, PPA2, ADD3, SEPHS1, PSMA6, ALG10B, CD69, ELOA, APOC3, MBNL2, PDCD10, NGLY1, RPLP0, DUT, ASNSD1, SOX4, EIF2S1, RBBP8, BLVRB, CCP110, CLDN14, AGPAT4, TOR1AIP1, PTGS2, TTC14, BCLAF3, DSP, FBXO8, NME1, VDAC3, MAP3K3, RADX, SS18L1, ATP1A1, ETFA, ERGIC1, WDFY1, PDHX, WASF2, RPS6KA1, UBE2J1, CLIC4, LUC7L3, QPCT, HAT1, LY6E, GTF2E1, HYDIN, TWF2, PRDX1, ABHD2, UEVLD, SLC35A1, CUL5, RAP1B, RBMX2, TYMS, SLC8B1, ACTN1, ITGB1, PIM1, AGPS, NIT2, NINJ2, CSF2RA, IFI27, KLHL14, MAPK6, RFC4, TC2N, PMEPA1, SARNP, CASC3, SEMA6B, TBCE, RELCH, H2AZ1, CHST7, IFIT1, DTWD1, FAM110A, EPB41L4A, SPRYD3, RTCA, TRAM1, ASPM, HRAS, ABITRAM, ABCC4, RGMA, ZNF189, CEBPZ, KIF20B, MVP, HPRT1, EPSTI1, CAPS2, PDE4D, DNAAF10, ORMDL1, TOGARAM2, FASTKD1, MATR3, GMNN, PGM2, RASAL3, CLK4, HMGCS1, MAPKAPK2, CPQ, SORL1, TM2D1, IFI27L1, ADPRM, ANKAR, PSMA5, GPR108, TRMT11, TP53INP1, TPD52L2, GON7, XPO1, CYB561D1, MITD1, USP7, GANAB, SLC25A24, RLIG1, OTUD6B, TANK, HSP90AA1, SLC39A8, UBXN6, IL17REL, JADE2, CDC7, HMGN2, MRPL3, MRS2, EHBP1L1, LST1, KHNYN, FCGR2A, SIRPA, ACOT13, BTLA, COMMD10, DNAJC25, N4BP2L2, KANSL1, NPL, GNG2, CRLS1, INPPL1, ATP5F1A, HNRNPUL2, C4orf46, ANAPC10, MINDY3, ZC3H3, DIPK1A, MUC6, RACGAP1, GZMA, AGK, GPR137, DIPK2A, ZNF627, NIFK, TMCO1, MED25, PSMG2, VPS26C, PCLAF, FZD7, THAP1, IRF3, GLS, SRRD, TESC, TRA2B, GEMIN2, RSL24D1, FUT8, TOMM40L, MED22, CLNS1A, EXOC1, TM2D3, SLC35H1, SEC11C, NDEL1, MFSD6, DHX15, SKIC3, OR11H1, UPF1, GINS2, PSMA3, CKS2, LSM1, CEP44, SCAF4, PTGDR, MYDGF, SCGN, SNRNP27, PARVG, ASXL1, ZYG11B, ZBTB7A, TMEM106C, TMX2, ARGLU1, ATP5PB, MIER1, OSTC, PKP2, ZNF684, ANKRA2, NSMCE4A, IMPDH1, EPB42, YPEL5, JAGN1, ACTR6, FNDC3A, MRPS35, NDUFAF5, NUDT5, ABCB10, AHCYL1, MDH1, RRAS2, PLAGL2, ENTPD3, ADIPOR1, GSKIP, GTF2E2, PARP11, SENP7, DLGAP5, MAST3, STX8, DONSON, WBP1, PRDX3, SLC35A5, TRMT5, DPM1, GYPC, KRABD3, GTF3C3, HECW2, RXRA, TEX30, ENPP4, STK17B, H3C4, DNAJB9, PM20D2, TRAM2, CYRIA, UBE2A, NHSL2, ZNF256, TSPAN5, POGLUT3, CCNC, GPS2, FAM133B, TTC13, CDC42EP4, VAMP7, SLC30A1, CAPN12, ELAVL3, SSR1, FAM8A1, MCM4, GOLGA7, C3orf38, CHD8, TBL1X, PRR14L, DNM1L, GLRX3, MOSPD3, ZBTB33, KBTBD8, BANP, STXBP3, OSBP2, TMEM168, GMIP, VBP1, SEC16A, FIG4, RENBP, MSMO1, RPS6KA5, KRT3, SLC25A46, YIPF5, STK10, SUMO3, WARS1, PTTG1, CD48, KLHL9, MIMS2, CDCA5, CGRRF1, PRPF8, CENPM, FBXO33, UQCC2, DDX1, N4BP1, MED1, CLEC7A, AHSA1, PMAIP1, EBAG9, NOXO1, SPCS2, BTG3, UBA3, STMN1, GDF1, MEX3C, TMEM267, GOLT1B, IGIP, CDKN1C, SEC61G, BRIX1, PWP1, NOL11, ZNF230, HMGB1, FKBP3, PPCS, SAP30L, ARMCX2, JPH2, OR2W3, CYTH4, CUTC, TMED2, TSLIG2, STX2, CHIC2, COG6, STAP1, SCAMP1, G6PC1, PIGA, PHETA1, SLC38A5, CLEC2D, MZT1, UBE2D2, ATP6V0D1, GPR153, CNEP1R1, EIF3J, CDC45, TSSC4, SNX13, SERPINA1, COQ5, SRSF3, NET1, SLC25A37, RTF1, CAPNS1, TXNDC9, DNAJC24, SDF2L1, TMEM14A, POC5, DIAPH1, XBP1, DDIT3, IP6K1, DYRK4, ATP11C, NXF1, INPP5K, MEF2A, MRPL35, SRP19, MPC1, NT5C3A, DCK, C9orf40, GUCD1, NAE1, RBM38, ERLEC1, UBA5, MTREX, PICALM, BNIP2, KCTD18, INSIG2, MEX3A, MZB1, METAP2, CEP152, SCFD1, SLC4A1, MAP1S, GPR160, IQCB1, MAGOH, LACTB2, RPE, MBNL3, CPNE8, PCGF6, G2E3, FKBP11, SPATA2L, ZC3H15, COPS8, PHLDB1, TMEM64, ZNF302, SNX25, ELF4, DERA, TMEM209, SAMD9, EBNA1BP2, EIF4EBP3, ZNHIT3, NME2, DRC9, HELQ, SRBD1, PIK3C2A, RAB33B, ANKMY2, HNMT, TRMT61B, UBL7, HAGH, UQCRFS1, PHTF1, ARL4A, SLC25A4, ZZZ3, NUP37, ZNFX1, DHPS, RUNX1, MRPL42, SLAMF1, EIF4G2, SLF1, SF3B2, ASMTL, MCM6, ABCA2, MRPS30, ANKZF1, SQLE, GGCT, SFT2D1, ATP2B4, CSNK1D, CCDC90B, SON, SRGN, PEX2, MAN2B1, PSMD10, NMRK1, CCNT2, SEC14L1, ATP2C1, FHIP2A, CTLA4, LARP1B, MTERF3, MCM2, ANAPC13, ARL6IP5, PCNA, ENY2, DENR, DIP2A, CSNK2A1, RBM18, TLN1, GLMN, GLCCI1, ARPC4, KTN1, SNW1, ZCCHC9, PRPS2, DNAJA2, MRPL50, ANKRD13C, DDX28, RAP2C, PTAR1, MET, DCAF11, RAB11FIP2, LPAR6, UBE2Q2, CHRAC1, KPNA3, FOSL2, BTBD1, BIRC2, BLOC1S5, VPS8, LRBA, TMEM230, NTHL1, IFI44L, STK26, LRR1, KCNJ10, CSE1L, BCR, CXCR6, HLTF, ICA1, G6PD, MAG, SMAP2, IFT38, FBXO28, DCUN1D5, XRCC1, AKAP7, HBE1, AKR1C3, ANKIB1, PLPP6, CEPT1, ARRB1, STAT4, ZBED5, EXOSC3, MPZL1, TNFRSF17, RNF213, B9D2, LRATD2, ATAD1, IL18R1, TNPO3, ACAD11, PYM1, GMPPB, TMEM106B, DCAF10, APOBEC3F, USP24, TREML2, SNRPB2, SRSF7, SNX14, SINHCAF, PDIA5, LYRM1, CXCL16, RAB8B, SRSF9, STRN, CALN1, SLC48A1, FSTL4, PSMC2, NEO1, SMIM19, USP18, OXR1, IFRD1, RAP1GDS1, UBE2N, TMEM59, PAICS, TMSB4X, AP5M1, SLFN11, HACD3, TRMT10C, CEP57, DYNLT2B, WDR1, CRBN, CNOT9, S100A13, ESYT1, RPL6, OGFRL1, WRN, TK1, SKA2, ST3GAL6, METTL5, MRPL1, ZNF45, SPTBN1, HNRNPLL, STRAP, UNC50, MMADHC, ELOC, APIP, TRMT13, RIPK1, CD226, TNPO2, PPP2CA, TIMM10, EIF4A2, HDAC6, TALDO1, PCMT1, FAM149B1, PABPC5, ZUP1, SOCS4, SLC16A13, XRN2, RDH14, HOXC10, SRP9, TAF5, CSNK1G3, CKS1B, TRIM22, MTFP1, DDB2, SLCO4C1, SMC4, TNS1, PNRC2, STRADB, SLC35B3, DPF2, ENOPH1, BMI1, FAM53B, CCDC32, ZNF800, DEK, MAGEL2, SLC35A3, CDCA7, VNN2, CDK5RAP3, DDR1, MTMR3, TTC23, DMAC1, JCHAIN, CMC2, GSE1, TIGD7, SKIC8, SAR1B, NEMP1, NTNG2, MBD6, OAZ2, NDUFAF7, AATF, RNFT1, KDM2B, UCHL3, PNISR, SCML1, YWHAQ, SLC9A9, EBP, DDX24, USO1, TCEAL8, DEDD, FAM53C, BYSL, MAN1A2, NDC80, PSMA2, PAXBP1, USP16, PIGK, DYNC1H1, PXN, GK5, DHX34, LRRC37B, SRP72, TMEM167A, CGAS, TSLIG3A, KDM4B, GSK3B, MBIP, C4orf33, EIF2A, ROM1, NHLRC3, CLSTN1, BORCS7, TADA1, EPB41, JADE1, DBI, BDKRB1, PSMA4, MKNK2, IDE, JUN, RCOR3, CLK1, DNAJC13, MTX2, PIK3CD, FBXO30, ABCE1, LYAR, RTP4, ICOS, BIVM, UAP1, FBXO4, ADRA2A, TAF7, CBL, PABIR2, IRAG2, FRG1, PDLIM7, ANKRD49, EEF1E1, IMPA2, CCNB2, VTA1, TAF1B, KIR3DL2, ATP5F1C, YIPF4, ARPC1B, ROPN1B, CARD16, TNFRSF10B, UBA6, CUL4B, ADO, SPTLC1, SCOC, NR1D1, SLMAP, SLC39A3, RNASEH2C, IL6R, IGF2BP2, TAGLN2, RANBP1, PBDC1, STAMBPL1, CCS, LYL1, UBE2C, BBC3, SLC16A6, FGFR1OP2, TARS1, TAPBP, GFPT1, VAMP4, TMX1, CISD2, SPICE1, SRSF2, ANKRD40, CHMP5, TUBA1A, ACTRT1, FABP5, UPF3B, MCOLN1, IGLL1, TM7SF3, UBA52, PI4K2B, CXCL8, GNL3, CBX3, RAB4B, TFB2M, TMEM126B, RBM45, UBB, ADAR, TMED5, C8orf76, ARL2BP, OSBPL9, PIGY, ITFG1, DNAAF2, CASTOR1, CNPPD1, MTO1, URI1, CBFB, TLK1, BTG1, HPGD, PHC2, LMNA, HOPX, RAP1A, OAS2, RNF40, NIN, IER3IP1, MCUB, STPG3, SFT2D2, HIBADH, PRAF2, CMTM3, ZNF443, OR9A4, LAMTOR3, CLDND1, MAP3K4, HPF1, ABCA1, CAND1, IFIT5, RAP2A, COMMD8, FAR1, TPRG1L, HSPD1, RHEB, CXCR1, KLHL20, TRIM58, PLEKHA1, NXT2, RAN, NDUFS4, GPHRB, ZWILCH, TRAPPC6B, CDC20, PSAT1, GLUL, H4C8, ARL6IP1, CAMK1D, GLRX2, POFUT1, UGP2, SUB1, DRAM2, MLPH, KLRC1, PPP3CC, KLHL42, COBLL1, PACSIN2, CD58, MROH8, HM13, C10orf88, FAM86B1, ANKRD35, PARP15, GALK2, DENND6B, SCAP, PTPN12, DPYSL5, PURB, EEF1B2, CAPZA2, NCK1, RNF44, TBC1D14, NCAPG, SACS, MRFAP1L1, ARL5A, RHOT1, CCNY, TUFT1, UBE2K, MAD2L1, UCHL5, SLC35F2, ZNF7, CEP55, ARMCX3, NUAK2, CD2AP, HOOK3, PTS, RPF1, PTBP2, MGAT2, FGF18, TBC1D15, BTAF1, C1GALT1C1, TIA1, RIOK2, CNOT8, PCBP2, ZSCAN9, GOPC, FXR2, TYW1, CCNA2, PDIK1L, TMEM71, DENND10, TTC32, NSMAF, MED30, SH2D1A, CEP20, CLINT1, PPIL1, GABPB1, NOC3L, NETO2, LIN7A, GNPNAT1, RERE, SLC25A23, ZNF473, PFKFB3, CAV1, THAP12, MIS12, PDZK1IP1, NUSAP1, FOXO3, CDC42EP2, MELK, GOLGA5, USP48, LPCAT3, ZNF426, SLC31A2, WBP4, JKAMP, RBM34, CYTIP, AFTPH, CNBP, WDR12, SAMD15, TIAL1, AURKA, BUB3, MAP2K3, PPP6R1, MYNN, TOP6BL, CCPG1, FCRL2, CIAO2A, SLC4A7, ASS1, HSP90B1, LPXN, TMX3, IRX1, RB1CC1, CCRL2, SEC11A, MRPS6, KLHL5, ARV1, SLC44A1, ATP6V1G1, SPRR1A, CREBZF, TBK1, SLC43A3, MAPKAPK5, ELOVL6, EPHA8, LYPD2, ZBTB7B, RNGTT, TXNDC5, TUBD1, AVL9, VPS50, USP25, LEPROTL1, TNFRSF10C, ZNF22, NDUFAB1, MAP3K7, NCEH1, FBXO3, ESCO1, IFI44, ACAT1, ARF3, KRCC1, RCBTB2, CHMP2B, ACTL6A, SNRPF, GPC6, PTAFR, MANEA, FSAF1, FBXL5, IGSF6, WDR33, MAK16, OCIAD2, CBR4, TRIM66, PRPF38A, TIMM23, SNRPG, TMEM263, SPCS3, DPM2, MOB4, RNF10, EXOSC9, USP1, PUM3, PSIP1, ZNF345, VRK3, CHMP2A, HBA1, SNX4, COX5A, CHD4, MTHFD2, ECHDC1, NABP2, ZFAND3, ZNF175, PRC1, HMGB2, ELOF1, FCGR3A, PTPN22, CAMK2A, COPS5, CMTR2, ACADM, YEATS4, CLN5, LDHA, TRIM32, CD82, TSNAX, CASP3, ARHGAP1, GSPT1, DNAJC10, TRIM3, CYTH2, THUMPD2, MED28, CD38, SPATS2L, TLE3, SLC15A3, PSMG1, SACK1F, REM2, DMAC2L, TIMCC, FAXDC2, PHF11, CFAP68, SLC38A6, EPM2AIP1, VPS36, CCDC91, BTN2A1, XPNPEP2, PIP4K2A, VPS28, MINPP1, TOP2A, UHRF1, ZNF358, HMGN4, CWC27, FEN1, CHM, MLST8, TMED7, SARAF, VAV1, ABHD3, TMEM60, ZNF84, ECT2, B3GAT1, VPS37C, PPIL3, NUCB1, ZNF83, MKKS, ERGIC2, PECAM1, FBXO7, HIBCH, CASP1, MAGED4B, BUB1, ARAP3, CYB5B, CNIH4, SEL1L3, PPP1R2, STK38L, DDX60, RAB4A, AVEN, TVP23B, ZNF558, NECAP2, DHX36, DNAJB11, OAS1, FOXJ2, POLR1F, HIGD1A, CCNI, GNA13, CHD1L, SELENOS, SIN3A, TNFRSF13B, F8A1, LIMA1, ZDHHC13, STT3B, OCIAD1, YBX3, FAF1, BAG6, TRIM7, RBM41, TBC1D10B, ZNF260, ISLR, RRP15, CSNK2B, TPRA1, MRPS31, PSMA1, MRPL13, TSEN15, MIDN, ZNF644, SOX12, PSMD6, GPR183, ZNF680, EED, ZNF653, HMGN1, MICAL2, C12orf43, THOC2, ALG6, CYB5R3, STARD3NL, NOP58, RAB23, IQSEC1, AP2M1, COPS4, COMMD3, C9orf85, CPOX, DDX5, ALDOA, SMYD4, ETNK1, SLC2A5, EMC3, PILRA, NDFIP1, PPA1, KDM2A, EVI2A, AGO2, IGF2R, APOBEC3H, NRAS, HPS1, RTRAF, AGL, RCN2, PCNP, NCOR2, ZNRF4, THOC7, ITM2C, IFIT3, ELOVL1, FAM153A, GFOD2, GPA33, ELL2, NIBAN1, IDH3G, MEGF10, UQCRQ, TMEM126A, EXTL3, ACP4, OSGIN2, ALG5, THOP1, STAT3, PCMTD1, VRK1, SNX16, SMARCAD1, KAT8, MPP1, ZRANB2, SF3B6, SNX22, KIFAP3, CLRN1, MICU2, EIF4EBP2, UBE2E1, MCUR1, ICAM3, IL17RA, ATF4, CBX5, C1GALT1, ZNF317, PKD2, VPS29, LARP7, UBA1, ANKRD46, NMD3, WDTC1, FCGRT, MANF, CAPZB, ASCC2, RWDD1, PSMD12, PPP3CB, ITM2A, CMTM7, ADGRE3, ADD1, RSAD2, ZNF816, TTC33, SLC30A9, SP3, KIAA0513, DNAJC9, IFT25, SLC6A6, RAB5B, WDR89, SOD2, TBPL1, PQBP1, PRR5, TMEM69, DNAJB12, KIF2A, PANX2, LARP4B, ZNF12, SYPL1, OSTM1, MTRR, AK3, ZNF14, RGS18, NOL10, FBXO5, YBX1, AP1S2

Column: ppat.1004869.s009.docx-0-Gene_Symbol
Caption: the 202 transcript probes in the heatmaps and their corresponding genes is provided in **S1 Table**  A list of the transcript probes that were plotted in the time-course expression heatmaps contrasting aris and baseline (enrollment).(DOCX)  Click here for additional data file
Genes (116): DHRS9, GBP1, IFIT1, MX2, HES4, TNFSF10, TRIM22, CEACAM1, RPS6, HELZ2, CXCL10, DDX60, LYSMD2, FBXO6, TMEM140, LY6E, SAMD9, MLKL, PARP12, IFI44, PARP14, GBP2, TNFAIP6, RPS4X, TRIM5, TNFSF13B, LAP3, RSAD2, EPSTI1, CX3CR1, CMPK2, SCARB2, TMEM123, IL1RN, USP18, CHMP5, ADA2, ELF1, IFI27, FGL2, DHX58, SERPING1, RPS18, CD68, OAS3, IFIT2, STAT2, BST2, GBP5, SPATS2L, TENT5A, NCOA7, SIGLEC14, CASP1, VAMP5, LGALS9, NAGK, SP110, GIMAP8, IFITM3, LMO2, IFITM1, TAP1, NUB1, IFI44L, EIF2AK2, OAS2, FCN1, MX1, SHISA5, HERC6, GIMAP4, FFAR2, TYMP, ISG20, XAF1, PARP10, SCO2, HERC5, PARP9, IRF9, TIMM10, MT1A, DRAP1, IFI35, PSME2, GBP4, SLC27A3, IFIH1, OAS1, WARS1, OTOF, SAT1, ZBP1, IFIT3, OASL, PLAC8, PLSCR1, PHF11, IFI30, CCL2, IFI6, KPNB1, MAFB, IFI16, ADAR, DDX60L, STAT1, TOR1B, ISG15, SAMD9L, IRF7, CNDP2, NT5C3A, LAMP3, UBE2L6

Column: ppat.1004869.s009.docx-1-Gene_Symbol
Genes (27): DCAF12, TESC, IGLL1, TXNDC5, SPRYD3, GYPC, ALPL, YBX3, HBG2, TPRA1, SNCA, SLC25A39, HAGH, BCL2L1, FBXO7, AHSP, EPB42, HBD, DPYSL5, RNF213, SELENBP1, ASCC2, HBG1, PI3, JCHAIN, RBM38, STRADB

Column: ppat.1004869.s011.docx-0-Gene_symbol
Caption: by taking the PC1 of normalized expression levels of the lineage-specific gene sets (See **S3 Table**)  Cell lineage and activation state markers selected from the published literatures for computing the cell scores.(DOCX)  Click here for additional data file
Genes (46): SAMD9, SPTBN1, HKDC1, CD72, ATP9A, VSIG4, MERTK, ADGRG1, NEXN, CD8B, VNN2, RTP4, GLT1D1, SP100, TNFRSF10C, ZFP36L2, TCEA3, EPHB2, P2RY13, S100P, PROK2, TCL1A, CNFN, FCN1, CXCR2, KRT23, LIPA, FRMD3, CMTM2, ARRB1, VPREB3, FUCA1, RGS18, LRRN3, CYBRD1, LDLRAP1, MME, CD8A, EPHA4, MANSC1, CD22, PRSS23, CSF3R, TENT5A, FCGR3A, LTA4H

Column: ppat.1004869.s010.docx-0-Gene_Symbol
Caption: pathway, and a greater depression in translation and protein biosynthesis (S4A and S4B Fig, **S2 Table**)  A list of the transcript probes that were plotted in the time-course expression heatmaps contrasting influenza and rhinovirus infections.(DOCX)  Click here for additional data file
Genes (189): IMPA2, CAV2, MRPL17, LPGAT1, UBE4B, TBL1X, TCN1, MYH9, C1orf162, CAPZB, SIRPA, TMEM62, CCNY, SSH2, ZFYVE26, HAVCR2, SAT2, PYGL, CASS4, RASGRP3, VENTX, NSF, PTAFR, CDKN1C, SLC12A9, ATXN1, PPP3CA, TTC21A, ERP29, DSC2, ASCL2, RXRA, C2, ABI3, PLPP2, KLHDC8B, CACNA2D3, PPM1M, NAGK, DICER1, APMAP, STXBP5, NARF, JUP, SLC3A2, SLC27A3, IL4R, ARHGEF3, PI3, ARAP3, OR52K2, NUP205, NHLRC3, PSMA5, TP53INP1, RAB22A, PLAC8, GPD2, GIMAP8, TRIM39, ATP6V1A, STAP1, CD93, CMC2, SORL1, IFI27, CST3, PPM1F, RPLP0, PPM1K, PRKDC, FAM168B, CYB561D1, EPM2AIP1, PNPT1, ERF, SHFL, ROPN1L, KPNA1, CD38, TRIM38, NPEPPS, ZNF684, UBIAD1, ST3GAL5, SIGLEC10, CPD, MAPK1, GNAQ, DUSP19, TRIB2, VPS37C, MT1F, CDK19, NRIP1, ERP27, APOBEC3G, ZNF106, PTPA, RNF44, FNIP1, PAK2, GAPVD1, ADGRE3, EHD1, ATP2B4, MMGT1, CA4, AGTPBP1, KIAA0319L, PUM2, GALM, OPLAH, CAB39, PHACTR2, JAML, TRIM26, SLC46A3, CDC123, RBM43, FURIN, USPL1, CAT, SEC62, GPBAR1, CD44, UBE2G1, ANKRD36B, XRN2, CDKN1A, ALPL, PGLYRP1, SSB, MT1G, IL4I1, UBQLNL, TNFRSF9, CDKN1B, CD302, STAT5B, RUBCN, NTN3, ADA2, TSPO, MAEA, CNOT4, SYTL3, MRPS34, RBPJ, TKT, ULK1, ADPRS, HESX1, RTN3, IDH2, TMEM255A, TBC1D14, GAS7, TTC38, MT1E, SLC9D1, NDC80, RTCB, TMSB10, PPP1CB, APOBEC3F, OSBPL5, EXOSC9, ZNF217, PID1, DHTKD1, ZNF746, BRD7, DEF8, DUSP5, PDZD8, MRPL16, RABGAP1L, HSPBAP1, SLFN11, LAG3, RFX2, CTSK, CAPN2, ZDHHC19, LTA4H, USP34, CUL1, TMEM219

Column: ppat.1004869.s012.docx-0-Gene_Symbol
Caption: gene expression on the first day of illness and the antibody response (Fig 7, **S4 Table**)  Genes showed evidence of correlation between gene expression on day 0 and the magnitude of antibody response.(DOCX)  Click here for additional data file
Genes (225): ATP1B3, TMX4, AAMDC, CD302, PLAC8, BARD1, APPL2, MRPL17, TIPRL, CD14, GLS, P2RX4, TYROBP, PARP3, NECAB2, SIL1, SNURF, C12orf57, HAVCR2, SDSL, MYD88, GART, BLVRA, SGK1, ASCL2, DBR1, CERS2, MT1A, COQ10A, PIGX, NUP98, SIGLEC14, ZUP1, ADPRH, YWHAE, ATOX1, ZPR1, RNH1, IFI44L, NHLRC3, CCL2, RUFY3, TICAM1, ZNF746, SMS, POMP, MAPK1, GSDMD, IRS2, NKIRAS2, IFI6, C4orf33, LILRB4, EXO5, RALBP1, SERTAD1, FUT4, ADAP2, NQO2, EIF3L, NEXN, SAT2, ASF1B, LYRM7, KCTD14, CSTF3, GPBAR1, MTMR11, APOBEC3G, FOXO3, HAL, C2, NELL2, IL4I1, KCNMB1, P2RY2, SLC6A12, ARAP3, UNC93B1, VAMP5, FGD2, SCIMP, MARCHF1, TPMT, CD86, DDAH2, DHRS7, H2AC20, TRIP6, SIGLEC16, ATL3, DAPK2, ASPRV1, WDR83OS, HES4, DECR1, TXNDC12, MEF2D, FUZ, FAM107B, EDEM2, FNIP1, MASTL, CNOT4, NFKBIE, SCARB2, SCAND1, TMEM71, BCAS2, TAP2, CACNA1E, ZFYVE26, LILRB1, NPC2, SUSD1, AKR1A1, C1orf162, KPNA4, ERP29, SASH3, GNS, H2AC19, CYBRD1, KLHL24, XAF1, SLC37A1, SLC9A9, FXYD6, UBE2G1, RNF213, CBR1, LGALS9B, TCN2, MYOF, SLC7A7, RTN3, PSMA5, LILRB2, TCERG1, OAS1, SLC43A3, NR4A2, CDKN1A, CHRNB1, LILRA1, SIAH1, DRAP1, GNG5, SCO2, RBM45, FSCN1, HLA-A, IDS, PSMB2, SLC24A4, ATF5, LDLR, CD300C, CD36, TOMM40L, RPS11, ZNF358, RNF103, GRN, BRSK1, GRIPAP1, RBM43, IFI30, TFG, EPSTI1, SHFL, H2AC18, WLS, EGLN2, GPR183, CD40, RSPH9, MT1F, RAB5B, RIPK3, SLC3A2, HPSE, LGALS3BP, IFITM1, EFCAB11, MAD2L1BP, FZD2, SLC2A6, TP53INP1, CD68, TLR7, DPEP2, SLC35E1, ST3GAL5, RIN2, GMCL1, CABIN1, SEPTIN4, MVB12B, DENND1A, STYXL1, IFITM3, FOXO1, TNFAIP3, TMEM60, CMTM2, H4C8, RGL1, NDUFA9, CLDN23, CBX7, SFT2D2, SRSF8, GAS6, H4C15, SNRPB2, SIGLEC1, DRG1, ZNF398, ASGR2, CAMK2G, BAK1, S1PR4, SNRPN, ANXA2
